Paper: PMC7837805
Gene lists read by software from the paper's tables and supplementary files (Rummagene). Names were converted to human gene symbols, whatever the organism studied; row order is not kept.

Column: 58_40.nxml--Gene_name
Caption: LOC100858678, FOS, FGFR3, MAP3K1, ATP2A3, and LPIN1 showed results consistent with the RNA-seq analysis (**Table 7**)  Verification of RNA-seq data in abdominal fat from the control and vitamin E-supplemented groupsFold changeFASNACACAACSL1LOC100858678FOSFGFR3MAP3K1ATP2A3LPIN1
Genes (8): FASN, LPIN1, FGFR3, ACACA, FOS, ATP2A3, ACSL1, MAP3K1
